Paper: PMC13588283
Source: Rummagene, which extracts columns of genes from supplementary tables. Genes are given as human symbols even where the study used another organism, and not in the table's order.

Column: NIHMS2153398-supplement-Supplemental_Tables_S1_and_S2.docx-0-Organism
Genes (31): CCDC120, CEP120, CEP290, CEP164, CNTLN, CEP170, TTBK2, CETN1, SASS6, CEP89, CETN2, FBF1, CEP44, CETN3, CEP350, LRRC45, CEP128, CEP97, CCP110, ODF2, OFD1, SCLT1, FAM161A, SPICE1, CEP162, ANKRD26, CCDC102B, CEP68, STIL, CEP83, POC5

Column: NIHMS2153398-supplement-Supplemental_Tables_S1_and_S2.docx-0-Organism_1
Genes (32): CEP120, CEP68, SPICE1, CEP97, CEP162, CETN1, ANKRD26, FAM161A, CETN2, CEP89, CEP350, ODF2, CCP110, SCLT1, CEP128, CEP170, OFD1, CEP290, CEP44, LRRC45, CEP164, TTBK2, CETN3, CCDC120, CCDC102B, SASS6, CEP250, CEP83, FBF1, CNTLN, POC5, STIL

Column: NIHMS2153398-supplement-Supplemental_Tables_S1_and_S2.docx-1-Organism
Genes (19): TUBGCP4, CNTROB, TUBGCP5, TACC3, CAMSAP3, TUBGCP6, CAMSAP2, PCM1, PLK1, TACC2, AKAP9, AURKA, CEP192, TPX2, CEP135, CAMSAP1, CEP295, CEP152, PLK4

Column: NIHMS2153398-supplement-Supplemental_Tables_S1_and_S2.docx-1-Organism_1
Genes (20): CEP192, CAMSAP1, PLK1, CNTROB, TACC3, AURKA, CEP295, CEP135, PCNT, NEDD1, CAMSAP2, PCM1, TUBGCP6, TUBGCP4, CAMSAP3, TPX2, TUBGCP5, PLK4, CEP152, KIF11
